Paper: PMC8836948
Gene lists read by software from the paper's tables and supplementary files (Rummagene). Names were converted to human gene symbols, whatever the organism studied; row order is not kept.

Column: ijms-23-01822.nxml--Gene
Caption: °C for 30 s. The expression of XPA, IFNα, IFNβ, IRF1, IRF4, IRF7 gene (**Table 1**)  Primer sequences used in reverse transcription–polymerase chain reactionIFNαIFNβIRF1IRF3IRF7XPF/ERCC4XPCXRCCERCC1GAPDHXPA
Genes (7): ERCC1 GAPDH IRF1 IRF3 IRF7 XPA XPC
